Paper: PMC7018850
Gene lists read by software from the paper's tables and supplementary files (Rummagene). Names were converted to human gene symbols, whatever the organism studied; row order is not kept.

Column: 41598_2020_Article_59259.nxml--Gene_Symbol
Caption: p < 0.05 for at least 50% arrays per chip which reduced the initial 47,**2**  Unique DEGs in “VA Responders” and “VA Non-responders” (FC > 2, Puncorrected < 0.05) and correlation with qRT-PCR findingsFDRPTGS2/COX2MPODEFA3DEFA1BDEFA1LOC653600CTSGCEACAM6ELANEDEFA4GNLYVAV3LY6ESNHG8ORM1PGM5
Genes (13): CEACAM6 CTSG DEFA1 DEFA1B DEFA3 DEFA4 ELANE GNLY LY6E MPO ORM1 PGM5 VAV3
